Gene lists read by software from the paper's tables and supplementary files (Rummagene). Names were converted to human gene symbols, whatever the organism studied; row order is not kept.

Genes (7): KRAS, EGFR, MET, ERBB2, BRAF, ALK, RET
Column: cancers-16-01734.nxml-Table_2-Main_Target

Paper: PMC11083871
